Paper: PMC11934315
Source: Rummagene, which extracts columns of genes from supplementary tables. Genes are given as human symbols even where the study used another organism, and not in the table's order.

Column: msphere.01012-24.nxml-TABLE_5-Gene
Genes (9): ACSL1, DOCK4, FNDC3B, GK, LITAF, LYN, MID1, PSTPIP2, RBM47

Column: msphere.01012-24-s0002.xlsx-Table_S2-Unnamed_13; msphere.01012-24-s0002.xlsx-Table_S2-Unnamed_28; msphere.01012-24-s0002.xlsx-Table_S2-Unnamed_146; msphere.01012-24-s0002.xlsx-Table_S2-Unnamed_191
Genes (45): ACSL1, ADGRE2, APOL6, C5AR1, CCNI, CCRL2, CIRSR, CTSS, CXCL8, DENND3, DIP2B, EGR3, ELF1, EML4, ERBIN, ERO1A, FLVCR2, FNDC3B, GBP4, GK, GPCPD1, GSAP, IFI30, IRAK3, ITGAX, LYN, MS4A7, N4BP1, NFKB1, NLRC5, OAS3, OGA, PIK3R5, PLSCR1, PTK2B, RHOA, RIGI, SGK1, SGTB, SH3BP2, SIK3, SIRPA, TNFAIP3, USP15, WARS1

Column: msphere.01012-24-s0002.xlsx-Table_S2-Unnamed_200
Genes (34): ADGRE2, APOL6, C5AR1, CCNI, CCRL2, CXCL8, EGR3, ELF1, EML4, ERBIN, ERO1A, FLVCR2, FNDC3B, GBP4, GK, GPCPD1, IFI30, ITGAX, LYN, N4BP1, NFKB1, OAS3, OGA, PIK3R5, PLSCR1, PTK2B, RHOA, RIGI, SGK1, SGTB, SIK3, SIRPA, TNFAIP3, WARS1

Column: msphere.01012-24-s0002.xlsx-Table_S4-Table_S4_The_shared_genes_of_3_UTR_DRE_and_differentially_expressed_genes
Genes (9): C5AR1, CTSS, CXCL8, EGR3, ERO1A, GBP4, RHOA, SGK1, SGTB

Column: msphere.01012-24-s0002.xlsx-Table_S5-Unnamed_12; msphere.01012-24-s0002.xlsx-Table_S5-Unnamed_26; msphere.01012-24-s0002.xlsx-Table_S5-Unnamed_151; msphere.01012-24-s0002.xlsx-Table_S5-Unnamed_196
Genes (53): ACSL1, ADGRE2, APOL6, AQP9, AZIN1, CAMKK2, CDKN1A, CHST11, CTSS, DENND1C, DENND5A, DOCK4, DTX3L, ETV6, FLVCR2, FNDC3B, GBP2, GK, GSAP, HIVEP2, ICAM1, IGF2R, IL1RAP, IRAK2, IRAK3, KATNBL1, KLHL6, LIMS1, LITAF, LYN, MCTP1, N4BP1, NFE2L2, PIK3R5, PJA2, PLBD2, PLSCR1, PLXNC1, PPP3R1, PTK2B, PUM2, RAB7A, RESF1, RIGI, SAMSN1, SLC25A13, SLC2A3, SP100, STAT1, TMEM165, USP15, VHL, WTAP
